Gene lists read by software from the paper's tables and supplementary files (Rummagene). Names were converted to human gene symbols, whatever the organism studied; row order is not kept.

Genes (10): AZU1, ADAMTS1, OBSL1, CRCT1, GP2, MAST3, LY6H, RAI14, MYO10, CDH5
Column: evp013.nxml--Ensembl_ID; evp013.nxml--HGNC_Name
Caption: if they had not been identified as disease genes yet. Specifically, we chose genes (**table 3**)  Candidate Disease Genes (Ka/Ks ≤0.30, maxExp ≥11.75, hetExp ≥0.32, and duplicate sequence similarity ≤50%)CDH5ADAMTS1MAST3AZU1OBSL1RAI14MYO10GP2LY6HCRCT1

Paper: PMC2817408
